Paper: PMC2824717
Source: Rummagene, which extracts columns of genes from supplementary tables. Genes are given as human symbols even where the study used another organism, and not in the table's order.

Column: 1471-2164-11-23.nxml--Gene
Caption: To validate results obtained by microarrays, nine genes (PHLDA2, FERMT2, RP2, SHISA2, MCF2L, TGFBR**3**)  Primer sequences in real- time RT-PCR reactions and products' sizesGAPDHPHLDA2FERMT2SHISA2RP2TGFBR3MCF2LSLC11A2SERPINC1FDFT1ACTBRPLP0
Genes (12): ACTB, FDFT1, FERMT2, GAPDH, MCF2L, PHLDA2, RP2, RPLP0, SERPINC1, SHISA2, SLC11A2, TGFBR3
